Paper: PMC7437177 (part 2 of 5)
Source: Rummagene, which extracts columns of genes from supplementary tables. Genes are given as human symbols even where the study used another organism, and not in the table's order.

Column: 40478_2020_1021_MOESM4_ESM.xlsx-MATR3_HepG2-Nearest_Ensembl
Caption: The previously published [3**4**]  Additional file 4: Table S2. Annotated list of enriched peaks from MATR3 and hnRNPM eCLIP (ENCODE) in K562 and HepG2 cells
Genes (1950): AACS AADAT AAR2 ABCA1 ABCB1 ABCC1 ABCC2 ABCC6 ABCD1 ABCD3 ABCG5 ABCG8 ABHD10 ABHD17A ABHD2 ABI1 ABITRAM ABL2 ABLIM1 ABTB2 ABTB3 ACACA ACAD9 ACADSB ACAP2 ACAT2 ACBD6 ACIN1 ACKR4 ACP1 ACSF3 ACSL3 ACSL5 ACSS2 ACTG2 ACTL7A ACTN1 ACTN4 ACTR10 ACVR1 ACVR2A ACYP1 ACYP2 ADAM20 ADAM32 ADAT2 ADCY9 ADD1 ADGRF3 ADGRG6 ADGRL2 ADIPOR2 ADK ADNP2 AEBP2 AFDN AFF1 AFF4 AFG1L AFG2A AGAP3 AGFG1 AGMAT AGO3 AGPS AGTPBP1 AHCYL2 AHDC1 AHNAK AIG1 AK4 AKAP1 AKAP13 AKAP19 AKR1A1 AKT2 ALCAM ALG13 ALKBH1 ALKBH3 ALOX12 ALPP ALS2 AMBP AMBRA1 AMD1 AMDHD2 AMFR AMIGO3 AMMECR1L ANAPC10 ANGPTL1 ANGPTL3 ANKDD1B ANKLE2 ANKRD11 ANKRD12 ANKRD17 ANKRD28 ANKRD53 ANKS1A ANO6 ANPEP ANXA5 AOC2 AP1AR AP2A2 AP2B1 AP5M1 APBB2 APLP2 APMAP APOA1 APOL2 APTX ARB2A ARFGEF1 ARFGEF2 ARFIP1 ARFIP2 ARHGAP12 ARHGAP15 ARHGAP17 ARHGAP18 ARHGAP21 ARHGAP26 ARHGAP29 ARHGAP32 ARHGAP5 ARHGEF10L ARHGEF12 ARHGEF16 ARHGEF18 ARHGEF28 ARID1A ARID2 ARID4A ARID5B ARIH1 ARL15 ARL17B ARL8B ARMC8 ARMC9 ARMCX5 ARRDC3 ARSB ARSD ARSG ARTN ARV1 ASAP2 ASB1 ASCC2 ASCC3 ASF1A ASPH ASPM ASPRV1 ASTN2 ASXL1 ASXL2 ATAD2B ATE1 ATF5 ATF7IP2 ATG12 ATG14 ATG16L1 ATG4B ATL2 ATP11A ATP13A3 ATP2B1 ATP6V1H ATP7B ATP9B ATRN ATXN1 ATXN10 ATXN7L1 AUH AZIN2 B3GALT2 B3GNT2 B4GALT6 BAG4 BANP BARD1 BBS9 BBX BCAR1 BCAR3 BCKDHB BCL2L11 BCL6 BICC1 BIRC2 BLCAP BLZF1 BMP8A BMPR1A BMS1 BPHL BPNT2 BRAF BRD1 BRD7 BRF1 BRIP1 BRPF3 BRWD3 BSDC1 BTAF1 BTBD10 BTBD3 BTBD7 BUD23 C14orf119 C15orf40 C1GALT1 C1QTNF3 C1orf146 C2orf42 C3 C5 C6orf136 C6orf89 CA3 CACNB3 CACNG1 CADM1 CADPS2 CALML4 CAMK2D CAMKK2 CAMKMT CAMSAP1 CAMTA1 CAPRIN2 CAPZA1 CAPZA2 CAVIN2 CBLB CBR4 CCDC141 CCDC15 CCDC6 CCDC77 CCDC82 CCDC90B CCDC93 CCNI CCNY CCNYL1 CCSAP CCSER2 CCT7 CD164 CD2AP CD46 CDC14B CDC42SE2 CDC7 CDH2 CDHR3 CDK13 CDK17 CDK5RAP1 CDK5RAP2 CDK6 CDK8 CDKAL1 CDKL4 CDKL5 CDS2 CDYL CEACAM1 CEBPD CELF1 CEMP1 CENPE CENPK CENPU CEP120 CEP164 CEP170 CEP192 CEP43 CEP68 CERT1 CFAP298 CFAP36 CFDP1 CFI CHCHD3 CHCHD6 CHCT1 CHD1L CHD3 CHD4 CHD6 CHD7 CHD9 CHDH CHEK1 CHLSN CHM CHMP4B CHMP7 CHST13 CHST15 CHST9 CHSY1 CIC CIRSR CKB CLASP1 CLASP2 CLCC1 CLCN1 CLDN20 CLEC18B CLEC2D CLK3 CMC1 CMC2 CMIP CMTM7 CMTM8 CMYA5 CNNM2 CNOT2 CNOT3 CNOT4 CNOT7 CNP CNTF COA1 COA6 COG2 COG7 COL10A1 COL18A1 COMMD10 COP1 COQ8A CORO1C COX11 COX18 COX6C COX7A2L CPD CPLX4 CPQ CPSF6 CRCP CREB3L2 CRIM1 CRLS1 CSGALNACT1 CSNK1E CSRNP2 CST7 CTAGE9 CTDSPL CTDSPL2 CTNNA1 CTNNAL1 CTNNB1 CTNNBIP1 CTNNBL1 CTNND1 CTSL CTTN CUL1 CUL3 CUL5 CUX1 CWC22 CWC27 CXADR CYB5A CYB5R2 CYP19A1 CYP26B1 CYP26C1 CYP27A1 CYP2J2 CYP2R1 CYP4F12 CYP4F3 CYP51A1 CYTH1 D2HGDH DAB2IP DAD1 DAP DAPK1 DARS1 DBNL DCAF5 DCBLD2 DCTN4 DCUN1D4 DDB2 DDX18 DDX19B DDX24 DDX3Y DDX42 DDX5 DECR2 DEFB131B DEK DENND1A DENND4A DERA DERL1 DGCR8 DGKD DHCR24 DHRS12 DHRS2 DHX35 DIAPH1 DIDO1 DIP2B DIPK1A DIS3 DIS3L2 DLC1 DLG1 DLGAP4 DLX6 DMRTA2 DMTF1 DNAAF9 DNAH14 DNAJB12 DNAJB4 DNAJC25 DNAJC3 DNHD1 DOCK1 DOCK4 DOCK5 DOCK7 DPY19L1 DPYSL2 DRC1 DRD5 DROSHA DSE DST DTL DTNA DUS4L DUSP16 DYM DYNC1I2 DYNLRB1 DYNLRB2 DYRK1A E2F3 E2F5 ECHDC1 ECPAS EDA EEA1 EEF1AKMT3 EEIG1 EEPD1 EFCAB11 EFCAB9 EFTUD2 EGFR EGLN1 EHBP1 EHMT1 EIF1AX EIF2AK3 EIF2B2 EIF5A EIPR1 ELF2 ELK4 ELOVL2 ELOVL6 ELP3 EMILIN2 EMILIN3 EML6 ENOSF1 ENPP3 ENTPD5 EP300 EPB41L2 EPB41L5 EPC2 EPDR1 EPHX2 EPN1 EPS15 EPS15L1 EPS8 ERMP1 ESPNL ESYT2 ETAA1 ETFB ETNK1 ETV6 EVA1A EVI5 EVL EXOC6B EXT1 EYA3 EZH2 F3 FAF1 FAM107B FAM120AOS FAM120C FAM133B FAM13A FAM161B FAM168A FAM168B FAM171A1 FAM177A1 FAM184A FAM193A FAM25A FANCC FANCF FANCI FANCL FARP2 FARS2 FARSB FASTKD5 FAT1 FBH1 FBLL1 FBXL17 FBXL4 FBXO11 FBXO21 FBXO33 FBXO34 FBXO41 FBXO7 FBXO8 FBXW11 FBXW2 FBXW4 FCHSD2 FDFT1 FEM1C FER FERMT2 FGF16 FGF7 FGL1 FGL2 FHIP1A FHIT FIGN FILIP1L FKBP11 FKBP1B FKBP4 FKBP9 FLNB FLRT1 FMNL2 FMO5 FNBP1L FNDC3A FNDC3B FNIP1 FNIP2 FNTA FOXA1 FOXC1 FOXJ3 FOXN2 FOXN3 FOXO1 FOXO3 FOXP1 FOXRED2 FRAS1 FREM1 FRMD3 FRRS1 FRYL FRZB FSAF1 FSD1L FTO FUCA2 G2E3 GAA GAB2 GABRE GALE GALK2 GALNT11 GALNT2 GATA4 GATAD2A GATAD2B GBE1 GBX2 GCA GCC2 GCFC2 GCLC GCNT2 GDF11 GDF7 GDI2 GDNF GFRA4 GHRH GHSR GIGYF2 GINS1 GLDN GLG1 GLMN GLRX3 GLS GMCL1 GMDS GMPR GNA12 GNA14 GNAQ GNB5 GNRH1 GNRH2 GNRHR GOLGB1 GOLIM4 GOLPH3 GOSR1 GOT1 GP5 GPALPP1 GPAM GPBP1 GPC3 GPC4 GPC6 GPER1 GPHB5 GPHN GPR135 GPR143 GPR151 GPR18 GPR22 GPR35 GPR52 GPR75 GPR88 GRAMD2A GRAMD2B GRB2 GRB7 GREB1 GRHL1 GRIPAP1 GRSF1 GSG1L GSK3B GSN GSR GTF2B GTF2F2 GTPBP10 GTPBP2 GTPBP4 GTSE1 GTSF1L GUCA2A GZF1 H2AX H2BW1 HABP4 HACD2 HACE1 HADH HADHB HAUS1 HBP1 HBS1L HDAC4 HDHD2 HDIP1 HDLBP HELLS HERPUD2 HFM1 HGD HIBCH HIF1A HILPDA HINT2 HIPK2 HIRIP3 HIVEP1 HIVEP2 HJURP HK2 HLF HMBOX1 HNF4G HNMT HNRNPR HOMER1 HOOK1 HPCAL1 HS2ST1 HS3ST5 HS6ST1 HSD17B12 HSD17B13 HSD17B2 HSD17B4 HSF2 HSPB1 HUS1B HYCC2 IDS IER5L IFT70B IGF2BP1 IL18BP IL1R1 IL4R ILF3 IMMP1L IMMP2L IMPG2 INIP INPP4A INPP5F INSIG2 INSM1 INSM2 INSYN2A INVS IPO11 IPO13 IQCB1 IQGAP2 ISM1 IST1 ITFG1 ITGA2 ITGB1 ITGB5 ITM2C ITPR2 JMJD1C JRK KANK1 KANSL1 KANSL3 KBTBD2 KCMF1 KCNAB2 KCNC1 KCND1 KCNE5 KCNJ14 KCNK9 KCNMB4 KCNS2 KCNV2 KCTD10 KCTD18 KCTD3 KDM4A KDM4B KDM4C KDM5D KDM6A KDM6B KDM7A KIAA0232 KIAA0319 KIAA0319L KIAA1958 KIDINS220 KIF13A KIF16B KIF21A KIF5B KIFC3 KLHDC10 KLHL14 KLHL26 KLHL32 KLHL8 KMT2A KMT2E KPNA5 KRABD5 KRIT1 KRR1 KTN1 LACC1 LAMC1 LAMP2 LANCL1 LAPTM4A LARGE1 LARP4B LARS1 LARS2 LATS2 LCLAT1 LCOR LCORL LDLR LEMD3 LENG8 LGR5 LHFPL2 LHFPL5 LIMS1 LIN7B LIPA LIPT1 LMAN1 LMAN2L LMBR1 LMO7 LNPK LNX2 LOC124900286 LONRF3 LOXL3 LPIN2 LPP LRBA LRCH1 LRMDA LRP1 LRP2BP LRP5 LRPPRC LRRC1 LRRC4 LRRC40 LRRC69 LRRC70 LRRC8B LRRFIP1 LRRN3 LRRTM4 LRTM2 LSM14A LTV1 LUC7L2 MAB21L2 MACF1 MAD1L1 MAF MAFA MAGI1 MAGI3 MALRD1 MAMDC2 MAN1A1 MAN2A1 MANBA MAOA MAP3K13 MAP3K2 MAP3K4 MAP3K7 MAP4 MAP4K3 MAP4K4 MAPK1 MAPK13 MAPK6 MAPK8 MAPKAPK2 MARCHF8 MARK2 MARK3 MARK4 MAST2 MASTL MATCAP2 MATR3 MAU2 MAZ MBL2 MBNL2 MBTD1 MCCC2 MCF2 MCFD2 MCMDC2 MECP2 MED13 MEF2A MEGF8 MEMO1 MERTK MESP2 METAP1D METTL15 METTL21A METTL4 METTL8 MGAT4A MGAT5 MGST2 MIA2 MICA MIER3 MINDY3 MINK1 MINPP1 MIPOL1 MIX23 MKLN1 MKNK1 MLH3 MLLT10 MLNR MMADHC MMP15 MMS22L MNAT1 MND1 MOCS2 MORC2 MPC2 MPHOSPH6 MPZL1 MREG MRM3 MRNIP MROH8 MRPL1 MRPL19 MRPL37 MRPS21 MRPS22 MRPS28 MRPS5 MRTFA MRTFB MSANTD1 MSI2 MTAP MTERF2 MTF2 MTG1 MTHFS MTM1 MTMR10 MTMR2 MTRR MTSS1 MTSS2 MTX2 MVB12B MX2 MYADM MYCBP2 MYH10 MYL9 MYLK MYO1B MYO1E MYO6 MYSM1 N4BP1 N4BP2L1 NAA35 NAA38 NACA NADK NADK2 NAP1L1 NAPB NAT8 NBAS NBPF10 NCEH1 NCK1 NCKAP1 NCOA3 NCOA5 NCOA6 NCR3LG1 NDE1 NDEL1 NDRG1 NDUFA10 NDUFA3 NDUFAF2 NDUFAF8 NDUFB4 NDUFB9 NDUFC1 NDUFS4 NEDD4 NEDD4L NEK1 NEK7 NELFA NET1 NEU3 NF1 NFAT5 NFATC1 NFATC3 NFX1 NGDN NGLY1 NHSL1 NINL NIPBL NIPSNAP2 NKD1 NKX2-4 NLGN3 NLGN4Y NME9 NOAZFP NOL10 NOS1AP NPAS2 NPLOC4 NPSR1 NR1H4 NR2C1 NR5A1 NRBF2 NRDC NRIP1 NRSN1 NSD2 NSFL1C NSL1 NSMCE2 NSUN6 NUBPL NUDCD3 NUDT5 NUF2 NUFIP1 NUP35 NUP54 NUP93 NUTM2A NUTM2B NXPH3 OAF OAZ2 OCA2 OCSTAMP OGFOD1 OLA1 OLFML2B OMG ONECUT1 ONECUT2 OPHN1 OPN5 ORC4 ORMDL1 OSBPL3 OSBPL9 OSMR OTUD3 OXER1 OXR1 PABIR1 PACRG PACSIN2 PAH PAK2 PALS1 PALS2 PANK1 PAPSS1 PAQR3 PAQR5 PARD3 PARD3B PARN PARP12 PARP4 PAWR PC PCCA PCM1 PCMTD1 PCNX1 PCSK6 PCSK9 PDCD10 PDCD6IP PDE3B PDE4D PDE8A PDHX PDIA5 PDK1 PDLIM1 PDLIM5 PDLIM7 PDS5A PDS5B PDZK1 PEF1 PFDN1 PFKFB1 PFN2 PGGT1B PGM3 PHACTR2 PHACTR4 PHC2 PHF14 PHF20 PHF21A PHF3 PHKA2 PHKB PHLDB3 PHLPP1 PHOSPHO2 PHTF1 PHYHIPL PHYKPL PIAS1 PICALM PIH1D2 PIK3C3 PIK3CA PIK3CB PIKFYVE PIN4 PIP5K1C PITPNM3 PKP4 PLA2G12A PLA2G12B PLA2G4C PLAG1 PLCB4 PLD1 PLEKHA1 PLEKHA5 PLEKHA6 PLEKHA7 PLEKHB2 PLEKHF2 PLPPR1 PLSCR4 PLXDC2 PLXNB1 PLXNC1 PMF1-BGLAP POLE4 POLR1B POLR3E POM121 POMZP3 PON3 POU2F1 POU4F1 POU5F2 PPA2 PPARD PPARG PPARGC1A PPCDC PPIG PPIL4 PPM1A PPM1H PPP1R12B PPP1R12C PPP1R13L PPP1R9A PPP2R2A PPP2R5A PPP2R5E PPP3R1 PPP4R1 PPP4R2 PPP4R3A PPP6R2 PPP6R3 PRAG1 PRDM2 PRELID2 PRIM2 PRKACB PRKAR1A PRKAR1B PRKCA PRKCZ PRMT7 PRORP PROS1 PROX1 PRPF40A PRPSAP1 PRR15 PRR4 PRRC1 PRRC2C PRSS48 PRTG PSMA1 PSMA4 PSMA6 PSMB1 PSMB7 PSMC2 PSMD13 PSMD14 PSMG4 PTBP2 PTCHD4 PTEN PTGER1 PTGR3 PTH1R PTK2 PTMS PTP4A1 PTPN1 PTPN18 PTPN2 PTPN3 PTPRA PTPRB PTPRF PTPRG PTPRK PTPRM PTPRO PTPRS PTRHD1 PTTG1IP PUM1 PUM2 PUM3 PUS10 PWP1 PXDNL PXN PYM1 QKI QSER1 QTGAL QTMAN R3HCC1L R3HDM1 RAB21 RAB28 RAB3GAP1 RAB3GAP2 RAB43 RAB4A RAB5B RABGAP1L RABGEF1 RAD18 RAD23B RAD50 RAD51B RALA RALGAPA2 RALGAPB RALGPS2 RANBP9 RAP1GAP RAPGEF5 RAPGEF6 RAPH1 RARS2 RASA1 RASA2 RASL11B RASSF2 RB1 RB1CC1 RBFOX2 RBM26 RBM33 RBM34 RBM4 RBM41 RBM44 RBM6 RBPJ RC3H1 RCOR1 RCOR3 RDH10 REEP5 REL RELCH RELN REPS1 RERE REV1 RFC3 RFFL RFX3 RFX7 RGL4 RGMA RGS5 RHOBTB1 RIC1 RICTOR RMP64 RNASET2 RNF103 RNF113B RNF114 RNF13 RNF146 RNF169 RNF19A RNF2 RNF213 RNF214 RNF220 RNF32 RNF43 RNGTT RNPEP ROBO1 ROCK1 ROCK2 RPA1 RPAIN RPAP2 RPE RPL31 RPRD1A RPRD1B RPS27A RPS4Y1 RPS6KA2 RPS6KA3 RPS6KB1 RPS6KC1 RPTOR RRBP1 RREB1 RRM1 RSF1 RSKR RSRC1 RTN4 RUMY4 RUNX1 RUNX2 RUVBL1 RYBP RYK S100PBP SACK1C SAMD4A SAMD4B SAMD5 SAMM50 SAMTOR SAR1A SAR1B SARDH SART3 SATL1 SAXO4 SAYSD1 SBF1 SBF2 SCAF11 SCARB1 SCD SCD5 SCFD1 SCFD2 SCG5 SCGB3A1 SCLT1 SCLY SCMH1 SCN1A SCYL2 SDC2 SDCBP2 SDCCAG8 SDHAF2 SDHAF4 SDK1 SEC14L1 SEC22A SEC22C SEC24D SEC63 SEH1L SELENOF SELENOO SEMA4F SEPTIN10 SEPTIN11 SEPTIN2 SEPTIN7 SEPTIN8 SEPTIN9 SERGEF SESTD1 SETD2 SETD3 SETD4 SETD5 SETMAR SF3B1 SF3B4 SFRP5 SFT2D3 SFXN5 SGCE SGMS1 SGTB SH2B2 SH3BGRL2 SH3BP4 SH3KBP1 SH3RF1 SH3YL1 SHANK2 SHBG SHLD2 SHPRH SHQ1 SIAH1 SIK2 SIK3 SIPA1L1 SKI SLAIN2 SLC13A3 SLC13A5 SLC19A1 SLC19A2 SLC20A2 SLC22A13 SLC22A16 SLC22A23 SLC22A3 SLC22A9 SLC23A2 SLC25A13 SLC25A26 SLC25A33 SLC25A37 SLC25A40 SLC25A44 SLC25A51 SLC26A5 SLC29A4 SLC2A13 SLC2A14 SLC2A9 SLC30A6 SLC30A7 SLC35G2 SLC37A4 SLC38A1 SLC38A11 SLC38A5 SLC39A10 SLC39A11 SLC39A14 SLC39A9 SLC44A1 SLC5A3 SLC66A2 SLC66A3 SLC6A13 SLC71A1 SLC7A1 SLC7A2 SLC9D1 SLMAP SLTM SLX4IP SMAD2 SMAD3 SMAD4 SMARCA1 SMARCAD1 SMARCB1 SMC5 SMC6 SMCHD1 SMG6 SMG7 SMIM26 SMLR1 SMOC1 SMURF1 SMYD2 SMYD3 SMYD5 SND1 SNTB1 SNU13 SNX10 SNX13 SNX14 SNX25 SNX27 SNX29 SNX30 SNX9 SOAT1 SOCS5 SORBS1 SORBS2 SORL1 SOS1 SOX13 SOX5 SP100 SPAG16 SPATS2L SPC25 SPDYA SPECC1L SPG11 SPIDR SPIN1 SPOCK2 SPOPL SPPL2A SPPL2B SPPL3 SPRED1 SPRN SPRY1 SPRY3 SPTBN1 SPTLC3 SQLE SRBD1 SRD5A1 SREBF2 SRPK1 SRPK2 SRPRB SS18L1 SSPN SSR1 SSR3 ST3GAL2 ST3GAL6 ST6GAL1 ST6GALNAC6 STAM STARD13 STAU2 STK17A STK24 STK3 STK33 STK38L STK39 STK4 STOML3 STPG4 STRBP STT3B STX16 STX17 STX19 STX8 STXBP2 STXBP3 STXBP4 STXBP6 SUCLG1 SUCLG2 SUGCT SUMO1 SUMO4 SUPT4H1 SUPT6H SUSD1 SUSD2 SUV39H2 SVIP SYNJ2 TAB2 TAB3 TACR1 TAF11 TAF2 TAF3 TAMM41 TANK TAOK2 TARBP1 TAS2R13 TAS2R3 TAS2R30 TAS2R31 TAS2R4 TAS2R43 TAS2R50 TASP1 TATDN2 TBC1D14 TBC1D22A TBC1D4 TBC1D5 TBC1D8 TBC1D8B TBC1D9 TBCA TBK1 TBL1XR1 TBR1 TCAF1 TCEA1 TCF12 TCF20 TCF25 TDP2 TDRD7 TDRP TEAD1 TEAD2 TEAD4 TENT4A TET3 TEX10 TEX2 TEX261 TFCP2 TFDP2 TFPI TG TGFB2 TGFB3 TGFBR2 TGFBR3 TGOLN2 THAP2 THAP6 THEM4 THTPA TICRR TIMP3 TIPE3 TJAP1 TJP1 TJP2 TLK1 TLK2 TM9SF4 TMCC1 TMED3 TMED5 TMEM106A TMEM117 TMEM131 TMEM135 TMEM140 TMEM14B TMEM161B TMEM165 TMEM170B TMEM178A TMEM181 TMEM185B TMEM200B TMEM200C TMEM236 TMEM242 TMEM243 TMEM245 TMEM248 TMEM263 TMEM45B TMEM63B TMEM8B TMEM9B TMF1 TMPRSS11D TNFRSF10D TNFRSF21 TNFSF14 TNIK TNIP1 TNKS TNPO3 TNRC18 TNRC6A TNRC6B TNRC6C TNS3 TNXB TOM1L1 TOMM70 TOP1 TOP2A TOP2B TOP6BL TOX3 TP53BP2 TRA2B TRAK1 TRAM2 TRAP1 TRIM24 TRIM26 TRIM33 TRIM44 TRIM71 TRIO TRIP11 TRIP12 TRIQK TRMT11 TRMT5 TRPC4AP TRPM4 TSC22D1 TSFM TSGA10 TSNARE1 TSPAN9 TSPYL1 TSPYL6 TTBK2 TTC17 TTC28 TTC3 TTC6 TTI1 TTLL5 TUBGCP3 TULP4 TVP23B TYW3 U2AF2 UBA1 UBA6 UBAC2 UBE2E1 UBE2F UBE2H UBE2K UBE2W UBE3A UBE3D UBE4B UBL3 UBP1 UBR3 UBR4 UBTD1 UCHL3 UCHL5 UCK2 UFSP1 UGCG UGGT1 UGGT2 UGP2 UGT2A3 UHRF2 UMAD1 UNC119B UNC5CL UNK UQCC1 URI1 USO1 USP10 USP13 USP24 USP25 USP3 USP31 USP36 USP40 USP47 USP9X UTRN UVSSA UXS1 VAPB VCF1 VCP VCPKMT VEZT VKORC1L1 VMP1 VPS36 VPS39 VPS53 VPS54 VPS8 VRK2 VSNL1 VWA8 WAC WASF1 WASF3 WASHC3 WDPCP WDR20 WDR27 WDR35 WDR4 WDR5B WDR70 WDSUB1 WIPI2 WNT11 WTAP WWC2 WWOX WWP1 WWTR1 XPO6 XRN1 XRN2 XRRA1 XXYLT1 YARS2 YIPF6 YLPM1 YTHDC2 ZAP70 ZBED4 ZBED6 ZBTB2 ZBTB20 ZBTB43 ZC2HC1B ZC3H14 ZC3H15 ZC3H7A ZCCHC14 ZCCHC2 ZCCHC7 ZDHHC11 ZDHHC14 ZDHHC20 ZDHHC21 ZDHHC7 ZEB1 ZFAND3 ZFAND6 ZFHX2 ZFHX3 ZFR ZFX ZFYVE16 ZHX2 ZMAT3 ZMIZ1 ZMYND11 ZNF10 ZNF12 ZNF124 ZNF133 ZNF140 ZNF160 ZNF189 ZNF235 ZNF236 ZNF24 ZNF251 ZNF26 ZNF267 ZNF275 ZNF282 ZNF283 ZNF292 ZNF326 ZNF337 ZNF384 ZNF407 ZNF430 ZNF44 ZNF445 ZNF460 ZNF496 ZNF507 ZNF518A ZNF527 ZNF529 ZNF554 ZNF557 ZNF577 ZNF579 ZNF609 ZNF638 ZNF644 ZNF655 ZNF680 ZNF704 ZNF750 ZNF772 ZNF777 ZNF780A ZNF780B ZNF782 ZNF8 ZNF800 ZNF860 ZNF875 ZNF91 ZNRF1 ZNRF3 ZRANB1 ZRANB3 ZSCAN5A ZSCAN9 ZSWIM5 ZSWIM7 ZZZ3

Column: 40478_2020_1021_MOESM4_ESM.xlsx-MATR3_HepG2-Gene_Name
Caption: The previously published [3**4**]  Additional file 4: Table S2. Annotated list of enriched peaks from MATR3 and hnRNPM eCLIP (ENCODE) in K562 and HepG2 cells
Genes (1949): AACS AADAT AAR2 ABCA1 ABCB1 ABCC1 ABCC2 ABCC6 ABCD1 ABCD3 ABCG5 ABCG8 ABHD10 ABHD17A ABHD2 ABI1 ABITRAM ABL2 ABLIM1 ABTB2 ABTB3 ACACA ACAD9 ACADSB ACAP2 ACAT2 ACIN1 ACKR4 ACP1 ACSF3 ACSL3 ACSL5 ACSS2 ACTG2 ACTL10 ACTL7A ACTN1 ACTN4 ACTR10 ACVR1 ACVR2A ACYP1 ACYP2 ADAM20 ADAM32 ADAT2 ADCY9 ADD1 ADGRF3 ADGRG6 ADGRL2 ADIPOR2 ADK ADNP2 AEBP2 AFDN AFF1 AFF4 AFG1L AFG2A AGAP3 AGFG1 AGMAT AGO3 AGPS AGTPBP1 AHCYL2 AHDC1 AHNAK AIG1 AK4 AKAP1 AKAP13 AKAP19 AKR1A1 AKT2 ALCAM ALG13 ALKBH1 ALKBH3 ALOX12 ALPP ALS2 AMBP AMBRA1 AMD1 AMDHD2 AMFR AMIGO3 AMMECR1L ANAPC10 ANGPTL1 ANGPTL3 ANKDD1B ANKLE2 ANKRD11 ANKRD12 ANKRD17 ANKRD28 ANKRD53 ANKS1A ANO6 ANPEP ANXA5 AOC2 AP1AR AP2A2 AP2B1 AP5M1 APBB2 APLP2 APMAP APOA1 APOL2 APTX ARB2A ARFGEF1 ARFGEF2 ARFIP1 ARFIP2 ARHGAP12 ARHGAP15 ARHGAP17 ARHGAP18 ARHGAP21 ARHGAP26 ARHGAP29 ARHGAP32 ARHGAP5 ARHGEF10L ARHGEF12 ARHGEF16 ARHGEF18 ARHGEF28 ARID1A ARID2 ARID4A ARID5B ARIH1 ARL15 ARL17B ARL8B ARMC8 ARMC9 ARMCX5 ARMCX5-GPRASP2 ARRDC3 ARSB ARSD ARSG ARTN ARV1 ASAP2 ASB1 ASB3 ASCC2 ASCC3 ASF1A ASPH ASPM ASPRV1 ASTN2 ASXL1 ASXL2 ATAD2B ATE1 ATF5 ATF7IP2 ATG12 ATG14 ATG16L1 ATG4B ATL2 ATP11A ATP13A3 ATP2B1 ATP6V1H ATP7B ATP9B ATRN ATXN1 ATXN10 ATXN7L1 AUH AZIN2 B3GALT2 B3GNT2 B4GALT6 BAG4 BANP BARD1 BBS9 BBX BCAR1 BCAR3 BCKDHB BCL2L11 BCL6 BICC1 BIRC2 BLCAP BLZF1 BMP8A BMPR1A BMS1 BPHL BPNT2 BRAF BRD1 BRD7 BRF1 BRIP1 BRPF3 BRWD3 BSDC1 BTAF1 BTBD10 BTBD3 BTBD7 BUD23 C14orf119 C15orf40 C1GALT1 C1QTNF3 C1orf146 C2orf42 C3 C5 C6orf136 C6orf89 CA3 CACNB3 CACNG1 CADM1 CADPS2 CALML4 CAMK2D CAMKK2 CAMKMT CAMSAP1 CAMTA1 CAPRIN2 CAPZA1 CAPZA2 CAVIN2 CBLB CBR4 CCDC141 CCDC15 CCDC6 CCDC77 CCDC82 CCDC90B CCDC93 CCNI CCNY CCNYL1 CCSAP CCSER2 CCT7 CD164 CD2AP CD46 CDC14B CDC42SE2 CDC7 CDH2 CDHR3 CDK13 CDK17 CDK5RAP1 CDK5RAP2 CDK6 CDK8 CDKAL1 CDKL4 CDKL5 CDS2 CDYL CEACAM1 CEBPD CELF1 CEMP1 CENPE CENPK CENPU CEP120 CEP164 CEP170 CEP192 CEP43 CEP68 CERT1 CFAP298 CFAP36 CFDP1 CFI CHCHD3 CHCHD6 CHCT1 CHD1L CHD3 CHD4 CHD6 CHD7 CHD9 CHDH CHEK1 CHLSN CHM CHMP4B CHMP7 CHN2 CHST13 CHST15 CHST9 CHSY1 CIC CIRSR CKB CLASP1 CLASP2 CLCC1 CLCN1 CLDN20 CLEC18B CLEC2D CLK3 CMC1 CMC2 CMIP CMTM7 CMTM8 CMYA5 CNNM2 CNOT2 CNOT3 CNOT4 CNOT7 CNP CNTF COA1 COA6 COG2 COG7 COL10A1 COL18A1 COMMD10 COP1 COQ8A CORO1C COX11 COX18 COX6C COX7A2L CPD CPLX4 CPQ CPSF6 CRCP CREB3L2 CRIM1 CRLS1 CSGALNACT1 CSNK1E CSRNP2 CST7 CTAGE9 CTDSPL CTDSPL2 CTNNA1 CTNNAL1 CTNNB1 CTNNBIP1 CTNNBL1 CTNND1 CTSL CTTN CUL1 CUL3 CUL5 CUX1 CWC22 CWC27 CXADR CYB5A CYB5R2 CYP19A1 CYP26B1 CYP26C1 CYP27A1 CYP2J2 CYP2R1 CYP4F12 CYP4F3 CYP51A1 CYTH1 D2HGDH DAB2IP DAD1 DAP DAPK1 DARS1 DBNL DCAF5 DCBLD2 DCTN4 DCUN1D4 DDB2 DDX18 DDX19B DDX24 DDX3Y DDX42 DDX5 DECR2 DEFB131B DEK DENND1A DENND4A DERA DERL1 DGCR8 DGKD DHCR24 DHRS12 DHRS2 DHX35 DIAPH1 DIDO1 DIP2B DIPK1A DIS3 DIS3L2 DLC1 DLG1 DLGAP4 DLX6 DMRTA2 DMTF1 DNAAF9 DNAH14 DNAJB12 DNAJB4 DNAJC25 DNAJC3 DNHD1 DOCK1 DOCK4 DOCK5 DOCK7 DPY19L1 DPYSL2 DRC1 DRD5 DROSHA DSE DST DTL DTNA DUS4L DUSP16 DYM DYNC1I2 DYNLRB1 DYNLRB2 DYRK1A E2F3 E2F5 ECHDC1 ECPAS EDA EEA1 EEF1AKMT3 EEIG1 EEPD1 EFCAB11 EFCAB9 EFTUD2 EGFR EGLN1 EHBP1 EHMT1 EIF1AX EIF2AK3 EIF2B2 EIF5A EIPR1 ELF2 ELK4 ELOVL2 ELOVL6 ELP3 EMILIN2 EMILIN3 EML6 ENOSF1 ENPP3 ENTPD5 EP300 EPB41L2 EPB41L5 EPC2 EPDR1 EPHX2 EPN1 EPS15 EPS15L1 EPS8 ERMP1 ESPNL ESYT2 ETAA1 ETFB ETNK1 ETV6 EVA1A EVI5 EVL EXOC6B EXT1 EYA3 EZH2 F3 FAF1 FAM107B FAM120AOS FAM120C FAM133B FAM13A FAM161B FAM168A FAM168B FAM171A1 FAM177A1 FAM184A FAM193A FAM25A FANCC FANCF FANCI FANCL FARP2 FARS2 FARSB FASTKD5 FAT1 FBH1 FBLL1 FBXL17 FBXL4 FBXO11 FBXO21 FBXO33 FBXO34 FBXO41 FBXO7 FBXO8 FBXW11 FBXW2 FBXW4 FCHSD2 FDFT1 FEM1C FER FERMT2 FGF16 FGF7 FGL1 FGL2 FHIP1A FHIT FIGN FILIP1L FKBP11 FKBP1B FKBP4 FKBP9 FLNB FLRT1 FMNL2 FMO5 FNBP1L FNDC3A FNDC3B FNIP1 FNIP2 FNTA FOXA1 FOXC1 FOXJ3 FOXN2 FOXN3 FOXO1 FOXO3 FOXP1 FOXRED2 FRAS1 FREM1 FRMD3 FRRS1 FRYL FRZB FSAF1 FSD1L FTO FUCA2 G2E3 GAA GAB2 GABRE GALE GALK2 GALNT11 GALNT2 GATA4 GATAD2A GATAD2B GBE1 GBX2 GCA GCC2 GCFC2 GCLC GCNT2 GDF11 GDF7 GDI2 GDNF GFRA4 GHRH GHSR GIGYF2 GINS1 GLDN GLG1 GLMN GLRX3 GLS GMCL1 GMDS GMPR GNA12 GNA14 GNAQ GNB5 GNRH1 GNRH2 GNRHR GOLGB1 GOLIM4 GOLPH3 GOSR1 GOT1 GP5 GPALPP1 GPAM GPBP1 GPC3 GPC4 GPC6 GPER1 GPHB5 GPHN GPR135 GPR143 GPR151 GPR18 GPR22 GPR35 GPR52 GPR75 GPR75-ASB3 GPR88 GRAMD2A GRAMD2B GRB2 GRB7 GREB1 GRHL1 GRIPAP1 GRSF1 GSG1L GSK3B GSN GSR GTF2B GTF2F2 GTPBP10 GTPBP2 GTPBP4 GTSE1 GTSF1L GUCA2A GZF1 H2AX H2BW1 HABP4 HACD2 HACE1 HADH HADHB HAUS1 HBP1 HBS1L HDAC4 HDHD2 HDIP1 HDLBP HELLS HERPUD2 HFM1 HGD HIBCH HIF1A HILPDA HINT2 HIPK2 HIRIP3 HIVEP1 HIVEP2 HJURP HK2 HLF HMBOX1 HNF4G HNMT HNRNPR HOMER1 HOOK1 HPCAL1 HS2ST1 HS3ST5 HS6ST1 HSD17B12 HSD17B13 HSD17B2 HSD17B4 HSF2 HSPB1 HUS1B HYCC2 IDS IER5L IGF2BP1 IL18BP IL1R1 IL4R ILF3 IMMP1L IMMP2L IMPG2 INIP INPP4A INPP5F INSIG2 INSM1 INSM2 INSYN2A INVS IPO13 IQCB1 IQGAP2 ISM1 IST1 ITFG1 ITGA2 ITGB1 ITGB5 ITM2C ITPR2 JMJD1C JRK KANK1 KANSL1 KANSL3 KANTR KBTBD2 KCMF1 KCNAB2 KCNC1 KCND1 KCNE5 KCNJ14 KCNK9 KCNMB4 KCNS2 KCNV2 KCTD10 KCTD18 KCTD3 KDM4A KDM4B KDM4C KDM5D KDM6A KDM6B KDM7A KIAA0232 KIAA0319 KIAA0319L KIAA1958 KIDINS220 KIF13A KIF16B KIF21A KIF5B KIFC3 KLHDC10 KLHL14 KLHL26 KLHL32 KLHL8 KMT2A KMT2E KPNA5 KRABD5 KRIT1 KRR1 KTN1 LACC1 LAMC1 LAMP2 LANCL1 LAPTM4A LARGE1 LARP4B LARS1 LARS2 LATS2 LCLAT1 LCOR LCORL LDLR LEMD3 LENG8 LGR5 LHFPL2 LHFPL5 LIMS1 LIN7B LIPA LIPT1 LMAN1 LMAN2L LMBR1 LMO7 LNPK LNX2 LONRF3 LOXL3 LPIN2 LPP LRBA LRCH1 LRMDA LRP1 LRP2BP LRP5 LRPPRC LRRC1 LRRC4 LRRC40 LRRC69 LRRC70 LRRC8B LRRFIP1 LRRN3 LRRTM4 LRTM2 LSM14A LTV1 LUC7L2 MAB21L2 MACF1 MAD1L1 MAF MAFA MAGI1 MAGI3 MALRD1 MAMDC2 MAN1A1 MAN2A1 MANBA MAOA MAP3K13 MAP3K2 MAP3K4 MAP3K7 MAP4 MAP4K3 MAP4K4 MAPK1 MAPK13 MAPK6 MAPK8 MAPKAPK2 MARK2 MARK3 MARK4 MAST2 MASTL MATCAP2 MATR3 MAU2 MAZ MBL2 MBNL2 MBTD1 MCCC2 MCF2 MCFD2 MCMDC2 MECP2 MED13 MEF2A MEGF8 MEMO1 MERTK MESP2 METAP1D METTL15 METTL21A METTL4 METTL8 MGAT4A MGAT5 MGST2 MIA2 MICA MIER3 MINDY3 MINK1 MINPP1 MIPOL1 MIX23 MKLN1 MKNK1 MLH3 MLLT10 MLNR MMADHC MMP15 MMS22L MNAT1 MND1 MOCS2 MORC2 MPC2 MPHOSPH6 MPZL1 MREG MRM3 MRNIP MROH8 MRPL1 MRPL19 MRPL37 MRPS21 MRPS22 MRPS28 MRPS5 MRTFA MRTFB MSANTD1 MSI2 MTAP MTERF2 MTF2 MTG1 MTHFS MTM1 MTMR10 MTMR2 MTRR MTSS1 MTSS2 MTX2 MVB12B MX2 MYADM MYCBP2 MYH10 MYL9 MYLK MYO18A MYO1B MYO1E MYO6 MYSM1 N4BP1 N4BP2L1 NAA35 NAA38 NACA NADK NADK2 NAP1L1 NAPB NAT8 NBAS NBPF10 NCEH1 NCK1 NCKAP1 NCOA3 NCOA5 NCOA6 NCR3LG1 NDE1 NDEL1 NDRG1 NDUFA10 NDUFA3 NDUFAF2 NDUFAF8 NDUFB4 NDUFB9 NDUFC1 NDUFS4 NEDD4 NEDD4L NEK1 NEK7 NELFA NET1 NEU3 NF1 NFAT5 NFATC1 NFATC3 NFX1 NGDN NGLY1 NHSL1 NINL NIPBL NIPSNAP2 NKD1 NKX2-4 NLGN3 NLGN4Y NME9 NOAZFP NOL10 NOS1AP NPAS2 NPEPL1 NPLOC4 NPSR1 NR1H4 NR2C1 NR5A1 NRBF2 NRDC NRIP1 NRSN1 NSD2 NSFL1C NSL1 NSMCE2 NSUN6 NUBPL NUDCD3 NUDT5 NUF2 NUFIP1 NUP35 NUP54 NUP93 NUTM2A NUTM2B NXPH3 OAF OAZ2 OCA2 OCSTAMP OGFOD1 OLA1 OLFML2B OMG ONECUT1 ONECUT2 OPHN1 OPN5 ORC4 ORMDL1 OSBPL3 OSBPL9 OSMR OTUD3 OXER1 OXR1 PABIR1 PACRG PACSIN2 PAH PAK2 PALS1 PANK1 PAPSS1 PAQR3 PAQR5 PARD3 PARD3B PARN PARP12 PARP4 PAWR PC PCCA PCM1 PCMTD1 PCNX1 PCSK6 PCSK9 PDCD10 PDCD6IP PDE3B PDE4D PDE8A PDHX PDIA5 PDK1 PDLIM1 PDLIM5 PDLIM7 PDS5A PDS5B PDZK1 PEF1 PFDN1 PFKFB1 PFN2 PGGT1B PGM3 PHACTR2 PHACTR4 PHC2 PHF14 PHF20 PHF21A PHF3 PHKA2 PHKB PHLDB3 PHLPP1 PHOSPHO2 PHTF1 PHYHIPL PHYKPL PIAS1 PICALM PIH1D2 PIK3C3 PIK3CA PIK3CB PIKFYVE PIN4 PIP5K1C PITPNM3 PKP4 PLA2G12A PLA2G12B PLA2G4C PLAG1 PLCB4 PLD1 PLEKHA1 PLEKHA5 PLEKHA6 PLEKHA7 PLEKHB2 PLEKHF2 PLPPR1 PLSCR4 PLXDC2 PLXNB1 PLXNC1 PMF1-BGLAP POLE4 POLR1B POLR3E POM121 POMZP3 PON3 POU2F1 POU4F1 POU5F2 PPA2 PPARD PPARG PPARGC1A PPCDC PPIG PPIL4 PPM1A PPM1H PPP1R12B PPP1R12C PPP1R13L PPP1R9A PPP2R2A PPP2R5A PPP2R5E PPP3R1 PPP4R1 PPP4R2 PPP4R3A PPP6R2 PPP6R3 PRAG1 PRDM2 PRELID2 PRIM2 PRKACB PRKAR1A PRKAR1B PRKCA PRKCZ PRMT7 PRORP PROS1 PROX1 PRPF40A PRPSAP1 PRR15 PRR4 PRRC1 PRRC2B PRRC2C PRSS48 PRTG PSMA1 PSMA4 PSMA6 PSMB1 PSMB7 PSMC2 PSMD13 PSMD14 PSMG4 PTBP2 PTCHD4 PTEN PTGER1 PTGR3 PTH1R PTK2 PTMS PTP4A1 PTPN1 PTPN18 PTPN2 PTPN3 PTPRA PTPRB PTPRF PTPRG PTPRK PTPRM PTPRO PTPRS PTRHD1 PTTG1IP PUM1 PUM2 PUM3 PUS10 PWP1 PXDNL PXN PYM1 QKI QSER1 QTGAL QTMAN R3HCC1L R3HDM1 RAB21 RAB28 RAB3GAP1 RAB3GAP2 RAB43 RAB4A RAB5B RABGAP1L RABGEF1 RAD18 RAD23B RAD50 RAD51B RALA RALGAPA2 RALGAPB RALGPS2 RANBP9 RAP1GAP RAPGEF5 RAPGEF6 RAPH1 RARS2 RASA1 RASA2 RASL11B RASSF2 RB1 RB1CC1 RBFOX2 RBM26 RBM33 RBM34 RBM4 RBM41 RBM44 RBM6 RBPJ RC3H1 RCOR1 RCOR3 RDH10 REEP5 REL RELCH RELN REPS1 RERE REV1 RFC3 RFFL RFX3 RFX7 RGL4 RGMA RGS5 RHOBTB1 RIC1 RICTOR RMP64 RNASET2 RNF103 RNF113B RNF114 RNF13 RNF146 RNF169 RNF19A RNF2 RNF213 RNF214 RNF220 RNF32 RNF43 RNGTT RNPEP ROBO1 ROCK1 ROCK2 RPA1 RPAIN RPAP2 RPE RPL31 RPRD1A RPRD1B RPS27A RPS4Y1 RPS6KA2 RPS6KA3 RPS6KB1 RPS6KC1 RPTOR RRBP1 RREB1 RRM1 RRM2 RSF1 RSKR RSRC1 RTN4 RUMY4 RUNX1 RUNX2 RUVBL1 RYBP RYK S100PBP SACK1C SAMD4A SAMD4B SAMD5 SAMM50 SAMTOR SAR1A SAR1B SARDH SART3 SATL1 SAXO4 SAYSD1 SBF1 SBF2 SCAF11 SCARB1 SCD SCD5 SCFD1 SCFD2 SCG5 SCGB3A1 SCLT1 SCLY SCMH1 SCN1A SCYL2 SDC2 SDCBP2 SDCCAG8 SDHAF2 SDHAF4 SDK1 SEC14L1 SEC22A SEC22C SEC24D SEC63 SEH1L SELENOF SELENOO SEMA4F SERGEF SESTD1 SETD2 SETD3 SETD4 SETD5 SETMAR SF3B1 SF3B4 SFRP5 SFT2D3 SFXN5 SGCE SGMS1 SGTB SH2B2 SH3BGRL2 SH3BP4 SH3KBP1 SH3RF1 SH3YL1 SHANK2 SHBG SHLD2 SHPRH SHQ1 SIAH1 SIK2 SIK3 SIPA1L1 SKI SLAIN2 SLC13A3 SLC13A5 SLC19A1 SLC19A2 SLC20A2 SLC22A13 SLC22A16 SLC22A23 SLC22A3 SLC22A9 SLC23A2 SLC25A13 SLC25A26 SLC25A33 SLC25A37 SLC25A40 SLC25A44 SLC25A51 SLC26A5 SLC29A4 SLC2A13 SLC2A14 SLC2A9 SLC30A6 SLC30A7 SLC35G2 SLC37A4 SLC38A1 SLC38A11 SLC38A5 SLC39A10 SLC39A11 SLC39A14 SLC39A9 SLC44A1 SLC5A3 SLC66A2 SLC66A3 SLC6A13 SLC71A1 SLC7A1 SLC7A2 SLC9D1 SLMAP SLTM SLX4IP SMAD2 SMAD3 SMAD4 SMARCA1 SMARCAD1 SMARCB1 SMC5 SMC6 SMCHD1 SMG6 SMG7 SMIM26 SMLR1 SMOC1 SMURF1 SMYD2 SMYD3 SMYD5 SND1 SNTB1 SNU13 SNX10 SNX13 SNX14 SNX25 SNX27 SNX29 SNX30 SNX9 SOAT1 SOCS5 SORBS1 SORBS2 SORL1 SOS1 SOX13 SOX5 SP100 SPAG16 SPATS2L SPC25 SPDYA SPECC1L SPG11 SPIDR SPIN1 SPOCK2 SPOPL SPPL2A SPPL2B SPPL3 SPRED1 SPRN SPRY1 SPRY3 SPTBN1 SPTLC3 SQLE SRBD1 SRD5A1 SREBF2 SRPK1 SRPK2 SRPRB SS18L1 SSPN SSR1 SSR3 ST3GAL2 ST3GAL6 ST6GAL1 ST6GALNAC6 STAM STARD13 STAU2 STK17A STK24 STK3 STK33 STK38L STK39 STK4 STOML3 STPG4 STRBP STT3B STX16 STX17 STX19 STX8 STXBP2 STXBP3 STXBP4 STXBP6 SUCLG1 SUCLG2 SUGCT SUMO1 SUMO4 SUPT4H1 SUPT6H SUSD1 SUSD2 SUV39H2 SVIP SYNJ2 TAB2 TAB3 TACR1 TAF11 TAF2 TAF3 TAMM41 TANK TAOK2 TARBP1 TAS2R13 TAS2R14 TAS2R3 TAS2R30 TAS2R31 TAS2R4 TAS2R43 TAS2R50 TASP1 TATDN2 TBC1D14 TBC1D22A TBC1D4 TBC1D5 TBC1D8 TBC1D8B TBC1D9 TBCA TBK1 TBL1XR1 TBR1 TCAF1 TCEA1 TCF12 TCF20 TCF25 TDP2 TDRD7 TDRP TEAD1 TEAD2 TEAD4 TENT4A TET3 TEX10 TEX2 TEX261 TFCP2 TFDP2 TFPI TG TGFB2 TGFB3 TGFBR2 TGFBR3 TGOLN2 THAP2 THAP6 THEM4 THTPA TICRR TIMP3 TIPE3 TJAP1 TJP1 TJP2 TLK1 TLK2 TM9SF4 TMCC1 TMED3 TMED5 TMEM106A TMEM117 TMEM131 TMEM135 TMEM140 TMEM14B TMEM161B TMEM165 TMEM170B TMEM178A TMEM181 TMEM185B TMEM200B TMEM200C TMEM236 TMEM242 TMEM243 TMEM245 TMEM248 TMEM263 TMEM45B TMEM63B TMEM8B TMEM9B TMF1 TMPRSS11D TNFRSF10D TNFRSF21 TNFSF14 TNIK TNIP1 TNKS TNPO3 TNRC18 TNRC6A TNRC6B TNRC6C TNS3 TNXB TOM1L1 TOMM70 TOP1 TOP2A TOP2B TOP6BL TOX3 TP53BP2 TRA2B TRAK1 TRAM2 TRAP1 TRIM24 TRIM26 TRIM33 TRIM44 TRIM71 TRIO TRIP11 TRIP12 TRIQK TRMT11 TRMT5 TRPC4AP TRPM4 TSC22D1 TSFM TSGA10 TSNARE1 TSPAN9 TSPYL1 TSPYL6 TTBK2 TTC17 TTC28 TTC3 TTC6 TTI1 TTLL5 TUBGCP3 TULP4 TVP23B TXNRD3 TYW3 U2AF2 UBA1 UBA6 UBAC2 UBE2E1 UBE2F UBE2H UBE2K UBE2W UBE3A UBE3D UBE4B UBL3 UBP1 UBR3 UBR4 UBTD1 UCHL3 UCHL5 UCK2 UFSP1 UGCG UGGT1 UGGT2 UGP2 UGT2A3 UHRF2 UMAD1 UNC119B UNC5CL UNK UQCC1 URI1 USO1 USP10 USP13 USP24 USP25 USP3 USP31 USP36 USP40 USP47 USP9X UTRN UXS1 VAPB VCF1 VCP VCPKMT VEZT VKORC1L1 VMP1 VPS36 VPS39 VPS53 VPS54 VPS8 VRK2 VSNL1 VWA8 WAC WASF1 WASF3 WASHC3 WDPCP WDR20 WDR27 WDR35 WDR4 WDR5B WDR70 WDSUB1 WIPI2 WNT11 WTAP WWC2 WWOX WWP1 WWTR1 XPO6 XRN1 XRN2 XRRA1 XXYLT1 YARS2 YIPF6 YLPM1 YTHDC2 ZAP70 ZBED4 ZBED6 ZBTB2 ZBTB20 ZBTB43 ZC2HC1B ZC3H14 ZC3H15 ZC3H7A ZCCHC14 ZCCHC2 ZCCHC7 ZDHHC11 ZDHHC14 ZDHHC20 ZDHHC21 ZDHHC7 ZEB1 ZFAND3 ZFAND6 ZFHX2 ZFHX3 ZFR ZFX ZFYVE16 ZHX2 ZMAT3 ZMIZ1 ZMYND11 ZNF10 ZNF12 ZNF124 ZNF133 ZNF140 ZNF160 ZNF189 ZNF235 ZNF236 ZNF24 ZNF251 ZNF26 ZNF267 ZNF275 ZNF282 ZNF283 ZNF292 ZNF326 ZNF337 ZNF384 ZNF407 ZNF430 ZNF44 ZNF445 ZNF460 ZNF496 ZNF507 ZNF518A ZNF527 ZNF529 ZNF554 ZNF557 ZNF577 ZNF579 ZNF609 ZNF638 ZNF644 ZNF655 ZNF680 ZNF704 ZNF750 ZNF772 ZNF777 ZNF780A ZNF780B ZNF782 ZNF8 ZNF800 ZNF860 ZNF875 ZNF91 ZNRF1 ZNRF3 ZRANB1 ZRANB3 ZSCAN5A ZSCAN9 ZSWIM5 ZSWIM7 ZZZ3
